Paper: PMC10958877
Source: Rummagene, which extracts columns of genes from supplementary tables. Genes are given as human symbols even where the study used another organism, and not in the table's order.

Column: 13059_2023_3150_MOESM3_ESM.csv--motif_name
Genes (458): PRDM1, KLF5, NHLH2, IRF1, GLIS1, MITF, LMX1A, CDX1, TFAP4, RAX2, CREB1, ZNF263, ESR2, ZBTB18, ZBTB7A, FOXA2, FOXD1, HES6, HSF1, NR1D1, ESRRB, MGA, FOXN3, DMRTC2, GLI2, FIGLA, ELF5, HNF4G, SOX18, KLF4, TBR1, CDX2, ZNF460, OLIG1, POU6F2, FOXP2, INSM1, ZBTB12, HNF1B, BHLHE22, TEAD1, FOXP1, HOXC4, TBX3, NFATC3, THAP11, NR2F2, GRHL2, BATF3, ELF2, NFIL3, NFATC1, DBP, TBX21, MYB, SIX1, RFX7, EGR2, PROX1, LEF1, FERD3L, IRF9, HES7, MYCN, POU4F3, ZNF317, SP8, RFX5, NR4A2, NFYC, FOXL1, FOSL2, GFI1, SP3, RXRG, ZBTB32, NFE2, MYF5, SOX8, EBF3, GATA6, MAFG, NR3C2, HOXD10, ZNF449, KLF16, JUND, TGIF2LY, MYOG, BHLHE41, MEF2C, NFIB, IRF3, HOXC12, NR1I3, GSX2, HOXB6, ZBTB6, NFATC2, SRF, GSC, SRY, HOXC10, MSX2, SNAI2, EMX2, PDX1, FOXK2, HOXA13, USF2, DLX6, RREB1, NR1H4, HOXC13, HINFP, HMBOX1, BSX, TEAD2, EHF, TCFL5, TEAD3, FOXA1, TGIF1, PAX7, TBX6, ZIC3, KLF9, NFE2L1, HOXA10, ISL2, SOX14, TFEB, BHLHE40, ZNF354C, CREB3L1, TBP, XBP1, E2F6, TCF7L1, RORC, GLIS3, MAX, HOXC11, RUNX3, MXI1, ZNF24, KLF14, THAP1, MEF2D, ELK4, SP1, BARX1, RHOXF1, NFKB1, NKX2-5, ELF3, RARA, SOX4, POU5F1B, HEY2, TFCP2, FOXB1, FOXC2, SCRT1, KLF2, MEIS3, PRRX2, RXRB, HNF1A, HAND2, HOXD9, ZNF75D, JDP2, MSGN1, GBX2, NHLH1, GMEB2, MAZ, KLF6, ASCL1, YY2, LHX2, MYOD1, TBX5, POU3F3, ZNF136, PRRX1, ZNF682, CEBPD, ZNF274, HOXD3, EGR4, ZEB1, TGIF2, PPARG, LHX9, MAFK, SCRT2, IKZF1, HLTF, MZF1, SREBF2, TBX18, POU3F4, ZIC4, NR6A1, TP53, ZNF148, SPIB, EGR1, FOXA3, ETS2, HOXB3, TBX4, ARNT2, POU3F2, OLIG2, ZNF384, IRF2, SMAD3, ELK3, TFEC, LBX1, POU2F1, NFYA, ERG, ZNF140, ATF3, GATA5, ZBTB33, EBF1, NR1D2, REST, ZBTB7B, SP4, LIN54, ZIC1, TBX1, FOXF2, TCF7L2, CEBPA, LMX1B, ERF, GLI3, VEZF1, DMRT3, KLF11, THRB, MEIS1, HOXB13, RELA, SNAI1, SPIC, TEF, SOHLH2, MAFA, RUNX1, VAX2, HES5, NR1I2, ETV2, NEUROG1, CEBPG, FOXI1, RFX3, LBX2, OSR2, ZBTB14, RFX1, TFE3, ZBTB26, ZNF528, HES2, TFAP2A, GABPA, BACH2, POU4F1, ARGFX, SOX21, ZKSCAN1, SMAD5, CDX4, FOXC1, VENTX, HIF1A, SOX13, SPDEF, HOXB9, FOS, MSC, GATA3, MEIS2, KLF10, PKNOX1, NKX2-3, ATF4, TBX2, TLX2, PAX3, HOXC9, FOXO4, HOXD4, ELK1, PAX6, NR2F1, FOXO6, CREB3, ELF1, TFDP1, TCF7, SHOX, NKX2-2, PPARD, SOX10, HNF4A, NFATC4, MYC, HIC2, SOX9, KLF13, BARHL2, UNCX, NKX6-3, ETS1, MNT, NR2C2, RFX4, ATOH7, MSX1, ALX3, FLI1, IRF8, PBX3, DUX4, DRGX, BARX2, HOXA6, POU1F1, PRDM4, NFAT5, RELB, PBX1, ZNF740, ESR1, NRF1, HESX1, TBX20, ATF2, NR3C1, PLAGL2, SP2, FOXG1, SOX15, KLF17, JUNB, TGIF2LX, RORA, GATA4, IRF4, GATA2, RBPJ, POU5F1, GLIS2, PKNOX2, NKX6-2, TBX15, STAT1, BATF, MSANTD3, POU2F3, ESX1, ZIC5, NFYB, NKX6-1, BCL6B, HOXA9, ZKSCAN5, REL, EN2, TFAP2B, GCM2, BACH1, MTF1, NKX2-8, KLF3, NR4A1, FOSL1, HSF2, ETV3, SOX2, POU3F1, EGR3, TCF4, OLIG3, HOXD11, ETV1, SIX2, ETV4, ZNF16, ZNF341, ZNF135, MEOX2, MEF2B, NR5A1, TFAP2C, TEAD4, POU4F2, GCM1, CTCFL, NFIX, FOXD2, MAF, ESRRA, GSX1, NRL, ZNF684, HOXD13, HSF4, DMRTA2, LHX5, ATF7, FOXH1, BHLHE23, TCF3, MNX1, PLAG1, FOXK1, CREM, MEF2A, HEY1, RUNX2, TP73, PAX4, RFX2, SPI1, HES1, FOXO3, NFIC, GRHL1, ONECUT1, VAX1, FOXP3, TFAP2E, KLF15, HLF, RAX, FOXE1, JUN, ZSCAN4, ISX, ZNF282, NFIA, SP9, USF1, NFKB2, SNAI3, STAT3, RORB
